Paper: PMC5503569
Gene lists read by software from the paper's tables and supplementary files (Rummagene). Names were converted to human gene symbols, whatever the organism studied; row order is not kept.

Column: oncotarget-08-38755-s002.docx-0-Symbol
Caption: expressed genes in KYSE410-I3, 232 (including 63 upregulated and 169 downregulated genes (listed in **Supplementary Table 1**)
Genes (222): AADAC ABCA1 ABCA13 ABCG1 ADAM19 ADIRF AGPAT3 AIFM2 ALDH1A1 ALOX5 ALPP ANKDD1A ANKRD1 AQP3 ARHGEF9 ARRB1 ASS1 AXL BAG1 BCAS1 BCAS4 BMP2 BNC1 BST2 BUB1 C16orf54 C1RL C1orf21 CA2 CAPS CCN2 CCNG2 CCPG1 CD163L1 CDH6 CFI CHN2 CHST11 CHST15 CLIC2 CMYA5 CPT1A CPVL CRACDL CREBRF CRIPT CYP4F3 CYP4X1 DACT1 DHRS2 DMKN DMRT2 DNAJC6 DOCK11 DOCK4 DOCK8 DOP1B DUSP6 EED ELF5 EPB41L4A EPB41L5 ERO1B F3 FBXO32 FEZ1 FGFR2 FLI1 FLRT3 FREM2 FST GABRR1 GBP2 GDPD1 GNG11 GPAT3 GPNMB GRHL1 GRK5 GTF2H1 H2AC6 HIPK3 HMGB3 HPGD HS6ST3 HTR2C HYI ICA1 IGF2 IGFBP3 IL1A IL1B IL1R1 IL1RN IL27RA IL7R INSR INSYN2B IRAG2 ITGB6 ITPR1 JAG1 JUN KLHL24 KRT13 KRT4 LAPTM4B LAPTM5 LCN2 LETM2 LHFPL6 LIPG LOXL2 LRIG1 LUM LY96 MAFB MAGEA11 MCOLN3 MEOX2 MEST MFAP3L MGP MOXD1 MPPED2 MPV17L MUC1 MUC20 MYRFL NAP1L3 NMNAT2 NNT NPNT NRG1 NRP1 NRXN3 ODAM OSR2 PCDH20 PCDH7 PCDHB16 PCDHB7 PCSK5 PDCD4 PDE7A PICALM PID1 PIK3C2A PIK3R1 PLA2G10 PLAAT3 PLAT PLBD1 PLCXD3 PLSCR4 PPARGC1A PPFIBP2 PPP2R1B PSCA PTX3 RALGPS1 RASGRP1 RASSF2 REL RGCC RGS7 RIMKLB RNF130 RRAGD SASH1 SATB1 SERGEF SERP2 SERPINB2 SLC2A10 SLC4A11 SLC5A12 SLCO1A2 SLPI SOSTDC1 SPEN SPOCK3 SPTLC2 SREK1 SRGN ST3GAL5 ST8SIA1 STEAP1 SULF2 SULT1C2 SYBU SYNDIG1 TACC1 TBC1D8B TBX3 TCIM TFPI TFPI2 THBD TINCR TMEM156 TMEM158 TMEM200A TMTC4 TNC TNFSF10 TTC3 TUBA1A UBE2L6 UEVLD UGT1A6 VASH2 VGLL1 WIPF1 WNT5B YPEL2 ZFP36L2 ZG16B ZNF177 ZNF20 ZNF300 ZNF846
